Source: Rummagene, which extracts columns of genes from supplementary tables. Genes are given as human symbols even where the study used another organism, and not in the table's order.

Genes (34): AKT1, ATM, BUB1B, CACNA1C, CACNG2, CALM1, CALML3, CAMK2A, CCNA2, CCNB1, CD2, CD4, CD8A, CDC20, CDK1, CREB1, CTNNB1, EGFR, EXO1, FN1, GNAS, GRB2, GRIN2B, H3C12, HSP90AA1, ITGAM, KIT, KRAS, PRKACA, PRKACB, TLR4, TNF, TOP2A, TP53
Column: biology-13-00206.nxml-Table_A1-Gene

Paper: PMC11048586
